Paper: PMC9596597
Source: Rummagene, which extracts columns of genes from supplementary tables. Genes are given as human symbols even where the study used another organism, and not in the table's order.

Column: mmc1.docx-1-Gene_name
Caption: Multimedia component 1
Genes (8): ABCG5, CYP27A1, CYP7A1, CYP8B1, FGFR4, NR0B2, NR1H4, SLC10A2
